Gene lists read by software from the paper's tables and supplementary files (Rummagene). Names were converted to human gene symbols, whatever the organism studied; row order is not kept.

Genes (77): TRPV3, IDS, LIPA, KRT17, OTC, HLCS, TMEM237, BCOR, XYLT1, RS1, SH2D1A, ACR, GLDC, DVL3, CYP4V2, STAT3, ATP7A, PDE6A, SPTAN1, AICDA, CNGB1, CHD2, PUS1, KCNH2, SLC9A3, EDA, TBX5, RUNX2, NOTCH2, DDR2, DCLRE1B, ITGB2, TCF20, GRM6, TMEM260, MFRP, GATA1, CAPN3, EVC, AGXT, KCND2, SLC19A3, TNPO3, PTCHD1, HMBS, AMMECR1, LZTR1, CBL, LITAF, CDKN1B, GPD1, OPA1, SLC39A4, COL6A1, ATL1, KLHL3, EDN3, ADAMTSL2, ATP1A3, GAN, GNAI3, SQSTM1, SLC22A5, GALNS, MID1, TALDO1, CREBBP, SLC34A1, RP1L1, KCNC3, LDLRAP1, SFTPB, NPRL3, HCN1, SLC6A1, COL4A3, NLRP3
Column: EMS191910-supplement-Table_S3.xlsx-TableS3-Gene_with_hotspot_overlapping_exon_Ensembl
Caption: with statistically significant increases in pathogenic mutations after Bonferroni-correction for multiple testing (Fig. 5C, **Table S3**)

Genes (75): TCF20, HEXA, DCLRE1B, SLC39A4, NOTCH2, TNPO3, SH2D1A, EDN3, CYP4V2, KLHL3, TRPV3, MID1, NLRP3, PUS1, CAPN3, SLC22A5, XYLT1, CREBBP, KCND2, SLC34A1, GNAI3, ATP7A, AGXT, STAT3, MFRP, EDA, GRM6, COL4A3, COQ8A, RP1L1, KCNC3, TMEM260, ITGB2, CHD2, HMBS, GPD1, LIPA, ADAMTSL2, BCOR, CNGB1, GALNS, DVL3, GAN, ATL1, RUNX2, OTC, TALDO1, KCNH2, LZTR1, AICDA, OPA1, AMMECR1, SLC19A3, SLC9A3, SQSTM1, GATA1, SFTPB, SLC6A1, HCN1, TBX5, HLCS, CDKN1B, GLDC, LITAF, CBL, TMEM237, LDLRAP1, ATP1A3, PDE6A, DDR2, PTCHD1, COL6A1, EVC, NPRL3, KRT17
Column: EMS191910-supplement-Table_S3.xlsx-TableS3-Gene_Clinvar
Caption: with statistically significant increases in pathogenic mutations after Bonferroni-correction for multiple testing (Fig. 5C, **Table S3**)

Genes (758): FOXK2, CD82, DGKQ, HEXB, MROH1, SSC5D, MECP2, EIF3H, KRT13, NPRL3, SALL2, FHDC1, NT5C1B, ENTPD3, SBF1, LYPD8, ADGRE1, ADAMTSL4, SGCG, VASH1, TMLHE, VCX2, CCDC166, PTPRA, PDE3A, KCNC3, DUOX1, SLC29A3, FAM174B, CATSPERD, TAAR6, PLEKHG1, WIPF3, TALDO1, MGAM, UCP3, AGK, C1orf159, ABCA7, DRC1, POF1B, SLC38A12, WDR3, CRACR2A, DMRT3, DNAH1, AHRR, ABCG8, ELAPOR1, BTBD2, MARF1, DRD4, GRPR, ADAMTSL5, FGF22, ARHGAP6, ADARB2, ZNF185, ZNF556, STK32C, PGAP2, ATF5, TRIP10, TMPRSS13, SLC6A12, MGAT1, CEP170B, SGSM2, TSC1, DHTKD1, MYO15B, COL15A1, GYG2, CTAGE1, IFT46, SRP68, CD99, CFAP100, ZNF438, TMEM115, PIP5K1C, HEXA, UVSSA, CERCAM, SERPINB6, ACMSD, SLC12A8, TLCD2, SMTNL2, CAPN15, SPIRE2, SZT2, HAP1, NPS, ANKLE2, NPNT, CCDC77, FAF1, TIMM50, TRMT44, RASSF5, PUS7, SLC39A4, DDX56, LMTK1, CACNA1B, ZNF71, GIPC2, STKLD1, ATP8B3, TRUB2, ATG4B, CNGA3, EPPK1, OR14J1, PDE8A, ANO7, HTR5A, SLC12A7, PHPT1, PIGF, PLCH2, GUCD1, CD99L2, VWA3B, ASMTL, CCDC110, MVD, NTSR1, WDR24, GLOD5, ACTMAP, PATJ, OVCH1, PPIL2, OR2T7, PIEZO1, RPGRIP1, DENND2B, DPEP1, AGL, ACOT11, SIGLEC10, KCNT1, LAMC3, MICALL2, GPR155, ABHD18, CAPN3, FIGN, ZNF565, TBC1D16, TOM1, RAD52, H6PD, PTPN21, KRT17, MYB, ODC1, LRIG2, TMEM132D, ADAM11, SPPL2B, GJA8, CAP2, MAN1B1, COLQ, RNF44, AMZ1, PLD2, MYL12B, CIMIP2A, FFAR2, NTM, NLRP7, CREB3L2, TENM2, VLDLR, ZFR2, ARHGAP10, XPNPEP2, LRCH3, PPP1R13L, ADGRG2, ZFP42, GLRA2, AP4M1, PCNT, CLRN3, CLCN2, AFF3, TSPAN32, OR2T10, HPS1, MAVS, TTC12, SH3YL1, CIRBP, RAPGEF1, MSH6, RYR1, LILRA6, B4GALNT3, SCRIB, WDR64, HK1, CD48, EXOC2, TENM3, F5, PRUNE2, TMEM80, SBNO2, DDRGK1, HOMER3, PRUNE1, KLRB1, PIANP, DEMA1, TRIB3, SASH1, MUC22, FAT2, IRAK2, PLBD1, ARHGDIG, MICU2, MAGEC3, CATSPERE, ATXN7L1, ITPR2, HACL2, PLXNB3, UNKL, LAD1, FAM178B, MYO3B, OR51I2, SEMA7A, RRP8, CCDC187, LENG8, FHIT, LONRF1, THPO, SERPINB9, RPH3AL, CROCC2, KCP, ACY3, OR4K2, DNHD1, CETN1, PARP10, PLA2G4E, PNPLA3, BBS4, ALKBH2, D2HGDH, LAIR1, ZNF75D, LETM1, TEX29, VCAM1, SORBS3, BOD1L2, SORBS2, JRK, ZC3H4, DEFB125, SH3RF3, COL9A3, RPS6KA2, OR2G2, NIPA1, OR2T27, LCA5L, MEGF6, PLA2G4F, NPHP4, KMT2E, IL17RC, SFTPB, PDIA2, ZFP28, ZNF276, NLRP4, ZNF721, CDH18, ATP11A, NELFA, DOCK8, LTK, DTNB, SULF1, PSD3, ADNP2, ADGRD1, MYO7A, TDP2, PRRG1, VPS13C, PLEKHN1, CAPN2, ERICH6, PRDM9, IDH3G, PFKFB3, GAK, CCDC85C, PCSK5, IGFN1, NCAPG2, ABR, STON1, CYP3A43, PCYT1A, CACNB2, ADGRD2, MFN2, SPMAP2, PRSS50, ADAM28, USP4, HSD17B14, OR2B11, WDR4, SLC28A1, PLEKHG4B, SERPINA3, CIMIP2B, ARSD, STX18, CLEC1A, KIF26B, ZNF512B, TNS1, ARHGDIB, NKD2, MYO10, BDH1, USP11, TAF8, MRTFA, TRAPPC9, VEGFA, IZUMO4, TTLL1, ASMT, SGCZ, TARS2, MED29, SCNN1D, KLHL3, NRBP2, SPAG7, GOLM1, MISP, PFAS, CFAP410, GUCY2F, ROR2, SRPK3, ZNF469, LPP, OLFML2A, ITPK1, CHID1, CFAP52, SAMD11, RGL1, PLEC, XG, PARP2, NCAM2, CRACD, FBLN1, NCSTN, TOP1MT, WDR97, MTMR10, ITGAE, GPR162, GGCT, SLC24A4, DCDC2C, PRKN, WDR27, PPP1R12C, PHF24, SLC39A3, MTCL1, FBXO25, STAC, SIL1, FUCA2, LALBA, IQCE, FTCD, ATCAY, FKBP1A, COG4, RMND5A, TRAP1, CERK, PHYKPL, TREML1, ATP9A, MIA2, ITGA11, POFUT2, IL1RAPL2, LRCH1, PNLIPRP1, PTPRB, HGFAC, RASGRP4, SDK1, TRIM41, ITGB1BP2, SLC45A3, SETX, SLC27A3, MYBBP1A, BCL2L14, FBXO2, IGLL5, TTC24, UTS2B, ARHGDIA, TUB, GSE1, ATP12A, HK3, SLC38A10, SMAD9, ARSF, GLDN, PNPLA7, CFAP74, TRIM58, RNF31, P2RX2, RGS11, SLC35D1, RGS1, CACNA1H, TFIP11, CAV3, ARHGEF10, LTBP2, ITGB4, MOK, SNAPC1, DHODH, IFT140, UNC93A, CNTN4, SPTAN1, ENPEP, ALDH16A1, SRPX, RBBP8NL, GRK4, NALCN, MPDZ, SLC22A2, VCX3A, ANKS3, MGST3, PCDH19, ACP3, ATAD3A, AGPAT3, BRSK2, HBB, ADGRB1, AICDA, TBL3, RAB3GAP2, ATP6V0A4, AWAT1, TRIM35, DENND6B, AOC3, TDRP, FANCD2, NBAS, GAS2L2, UBQLN3, CORIN, SCAMP4, NOX4, CRISP2, MUC4, SELP, OCM, HLCS, WDR73, PXMP2, ESYT3, EPHA1, LZTR1, GRTP1, PIBF1, CYB5R3, JAK2, VRK2, DPH7, COLEC12, CALN1, QTGAL, C1orf54, ACSM2A, RP1L1, SLC2A14, PFN2, SCLY, C22orf31, PAPLN, TYW1, THOP1, OR52B2, TNK2, POP1, ATP7B, NUCB1, COL4A3, RNPEP, GCN1, GRN, TBXAS1, COL9A1, MYH13, MKNK2, COL8A2, ZNF415, GABRE, SLC35D2, DIP2C, GALP, SMYD3, ITIH5, COMMD5, BOK, RIMBP2, TGM3, S1PR4, CD7, HMCN2, AP2A1, MOGAT1, NLRP6, UBASH3B, PLK5, DPP6, DNMBP, RPL3L, F13A1, ADAM8, RENBP, RAPH1, SURF6, CHMP7, TBCD, AMH, SFXN3, ADPRHL1, ERC1, SSUH2, ATP8A2, COL18A1, IQSEC3, PIGZ, SGSM3, TSLIG3B, C2orf80, LRRC47, FLT4, PXDC1, CYP46A1, CLUH, TMEM54, TES, MRTFB, TRPM2, SORD, SCAMP3, C19orf25, PPP2R3B, TMC2, COG6, DDX3X, WDR59, SMARCE1, MFRP, PADI4, SCIN, ST7L, CFAP221, TCF3, ARSL, RNGTT, MARCO, CPPED1, RORA, SPTBN5, KRTAP13-2, USP6NL, CD1D, GIPC3, LYST, TM4SF18, WNK1, HPSE, COL6A1, ATP13A4, RBM23, FHIP1B, DIAPH2, GJB6, RGN, RECQL4, OAS2, SDCCAG8, EVC2, NSD2, ZNF8, ATP10D, SHOX, RNH1, CDKL5, ADGRA1, FCER2, SNAPC4, DCAF8L2, L3MBTL4, GREB1, DOK3, FARS2, RBM11, RSPO4, SLC35E2B, DEFA4, SLC19A1, BACH2, FNDC7, MTFR2, FAM149B1, CAMK1D, DHX33, NOLC1, TELO2, IGSF9, PLEKHG4, RHBG, DUXA, UTP14A, VPS50, TG, SELENOO, WNT5B, ZDHHC13, AFG2A, TLR8, MGRN1, GPN2, TPCN2, CARD10, ZNF557, INSRR, CCDC40, RNF212, CCK, CIITA, A1BG, FAM3A, CAPN5, FAM53A, PDE11A, PKD1L2, SH3GL1, PFKL, POLN, OR2W3, BPI, ACOT12, ARHGAP28, PER1, CA5B, MAPK15, RABL6, NOC4L, AK3, DCUN1D4, MAPK10, PLB1, ZBED6, OR5J2, CUBN, GRID2, PRCP, ADGB, KIAA1614, CNGB1, PLPPR2, ZBP1, ZFPM1, SEMA4D, KDM4B, CPAMD8, C1orf162, SLC25A22, ABHD15, ZNF189, ECM1, NCEH1, TBC1D30, SLC45A4, LAGE3, MELTF, IL3RA, RIMBP3, ADCYAP1, LSG1, SNED1, CPNE7, WDR37, PRPSAP1, TSPEAR, AIFM3, DRC11L, UCKL1, TNFRSF10D, PPP1R13B, PRRC2C, PDE7A, COL19A1, OVCA2, ZNF14, SNAPC2, TCERG1L, MPP7, ZNF500, GLB1L2, VENTX, SLC26A9, RSPH1, ASCC3, POLG, ERN2, EMILIN2, TGM1, OPN1LW, TCEAL2, CNTNAP2, TTC22, ENOX2
Column: EMS191910-supplement-Table_S2.xls-TableS2_revision_full_070923-LoF_gene
Caption: most likely to have arisen as a result of programmed breaks (average p=0.80, see **Table S2**)

Paper: PMC7615360
